Paper: PMC6652860
Gene lists read by software from the paper's tables and supplementary files (Rummagene). Names were converted to human gene symbols, whatever the organism studied; row order is not kept.

Column: JCMM-23-5259-s001.docx-0-Protein_name
Caption: VSMCs were incubated with the agents listed in Table **S2**  Click here for additional data file
Genes (8): SCD, SAA1, APOC1, APOB, DKK1, AOPEP, APOD, PLA2G7

Column: JCMM-23-5259-s001.docx-1-Antigen
Caption: VSMCs were incubated with the agents listed in Table **S2**  Click here for additional data file
Genes (11): SQSTM1, LAMP2, BECN1, SCD, GAPDH, ACTB, PLIN3, LAMP1, MAP1LC3A, TFEB, PLIN2

Column: JCMM-23-5259-s001.docx-2-Target_gene
Caption: VSMCs were incubated with the agents listed in Table **S2**  Click here for additional data file
Genes (23): LAMP1, ABCG1, PNPLA2, LIPA, ATP6V0D1, CTSB, ACTB, DGAT2, ATP6V1C1, LIPE, ACAT1, PLIN3, SCD, AGPAT1, LAMP2, CTSD, AGPAT2, TFEB, SCARB1, CLCN7, ABCA1, DGAT1, GPAT4
